Gene lists read by software from the paper's tables and supplementary files (Rummagene). Names were converted to human gene symbols, whatever the organism studied; row order is not kept.

Genes (5): KRT1 KRT7 KRT5 KRT3 KRT4
Column: HSR2-6-e1580.nxml--No
Caption: In this study, the data were analyzed using IBM SPSS Statistics software (version **2**)  The participants’ knowledge about health tourismK1K2K3K4K5K6K7K8

Paper: PMC10519131
